Paper: PMC3442156
Gene lists read by software from the paper's tables and supplementary files (Rummagene). Names were converted to human gene symbols, whatever the organism studied; row order is not kept.

Column: v1.xml-Table_32_1-Unnamed_0; v1.xml-Table_32_2-Assay
Genes (5): GAA, GALC, GBA1, GLA, SMPD1
